Paper: PMC12092559
Gene lists read by software from the paper's tables and supplementary files (Rummagene). Names were converted to human gene symbols, whatever the organism studied; row order is not kept.

Column: 432_2025_Article_6224.nxml-Table_2-Gene
Genes (15): HLA-DMA, BRD2, HLA-DQA1, HLA-DRB5, HLA-DQB1, AAR2, TAP2, HLA-DRB1, PSMB9, HLA-DPB1, NOTCH4, AIF1, HLA-DQA2, LSM2, BCL2L15

Column: 432_2025_6224_MOESM3_ESM.xlsx-TableS4-Table_S4_Significant_genes_identified_by_E-MAGMA_or_OTTERS_analysis_using_seven_eQTL_datasets; 432_2025_6224_MOESM3_ESM.xlsx-TableS4-Unnamed_1
Genes (297): REST, ST6GAL1, CDC42EP4, MICA, FDFT1, LRRC37A2, CPTP, COG5, HLA-DPB1, STT3A, PRPF18, CHST8, NCBP2, BCL2L15, BAG6, HEBP1, NAGPA, ZNF649, DDR1, RBM23, PRRT1, B4GALT1, CCHCR1, RBM38, SIRPB1, TMEM92, CLOCK, SPINK2, FKBPL, HLA-DQA2, TAFA2, C5AR2, CEP120, FAM209A, CYB5R5, PRPF19, NDEL1, EPHA4, UACA, TAP2, HNRNPH1, NDUFA12, TRIM14, PCBD1, EBI3, PEDS1, LYSMD2, ZNF347, DYNC2I1, BIRC7, RWDD4, HDHD3, GALK1, MAP1LC3B2, EPB41L2, MICB, CD200R1, ALDOB, DAZAP1, POLDIP2, PTPN22, HERPUD1, ZBTB2, TREM1, NPIPA1, TMEM44, RPL7L1, EIF2B5, KRABD2, RDH13, VAMP1, DNAJC16, TMEM141, TP53, BRD2, PRKCZ, MYO3B, GPR171, NOL10, ZBTB12, ZBTB22, CEL, POU2F1, ACACB, GGA3, HLA-DMA, MBP, FKRP, PSMB9, DDAH2, LDHA, SURF6, ALDH4A1, WDR81, HLA-DMB, PRPF8, DNASE1L3, TAF7, GCNT1, ESYT2, EDEM1, INSR, ICA1, PPT2, NSMF, LIN7B, WTAP, PBX2, TLCD2, ULK4, HHLA2, KCNK5, AIF1, HBG2, C17orf75, GLB1L2, MCEE, LY6G5C, C2, SCAMP5, CORO2A, CLIC1, LPP, GNB3, ZGPAT, HMGB2, HLA-DQA1, CXXC1, YY1, GAS7, FRMD6, PLB1, GPANK1, TSHZ2, PSAP, APOM, ANKIB1, CD244, CEP78, PLD2, CST3, MT3, CCL2, TRPM6, MPIG6B, RING1, VAPB, RBM43, PCCB, ADAMTS7, PNKD, MINAR1, KLHL12, WDR18, RPP21, LRPAP1, NCAPH2, PABPC1L, PTPN12, CHST15, ITPR3, GPR27, SPAG7, MAN2B2, WHRN, ENTPD2, CD302, PRRC2A, AHI1, CBR1, MSC, RPS26, VPS37C, RSBN1, PATJ, PLCD4, SNX25, PMEPA1, PIK3CD, HLA-DPA1, COL18A1, TRAPPC4, NMI, PRR5, PRMT3, NTN5, LSM2, BSPRY, POU5F1, MYC, MAP3K20, NPDC1, METTL3, DDX11, SLC40A1, DDX17, SRGN, ALOX12, ZNF853, LDHC, ERC1, DCLRE1B, AAR2, SPHK1, RPGRIP1, MAGI3, RNF24, COL11A2, MUSTN1, CHRNE, GPSM1, CLDN16, ABO, ADISSP, HPCAL1, APOL6, OCEL1, NDUFV3, MBD1, NLGN2, NXN, HBB, IER3, HLA-C, HS3ST1, TSLIG3B, SRR, CPEB4, CLDND2, SELENOI, CBLL1, HLA-DRB1, NOTCH4, SECTM1, OR4C6, CASP9, MAF1, IGF1R, MSRB1, TRIOBP, GGCX, SYCP2L, MOK, GRIN2C, SCO1, TCF19, CPNE1, NKTR, DGAT2, PARP15, ZHX3, CD37, SRD5A3, HLA-DRB5, DYNLT1, NUP210, DDX24, EGLN3, SCAND1, CENPP, PGLYRP2, MRPS12, OSBPL5, INPP5B, VSIG10L, FIG4, B3GAT2, UQCC2, ABCA2, ERLIN1, HLA-DQB2, SEPTIN9, IL6ST, MORN1, TMEM70, RECQL5, RILP, CDIP1, TAP1, ALAD, TMEM140, BORCS5, ALDH16A1, VCP, ATF5, SMIM24, HLA-DQB1, OR51B6, PKIB, PLEKHG5, TXN2, C2orf68, RHNO1, UBR4, UQCRHL, MIDN, SAFB2

Column: 432_2025_6224_MOESM3_ESM.xlsx-TableS5-Unnamed_7
Genes (14): BCL2L15, HLA-DQB1, BRD2, HLA-DMA, HLA-DRB1, AIF1, LSM2, PSMB9, TAP2, NOTCH4, HLA-DPB1, HLA-DRB5, HLA-DQA2, HLA-DQA1

Column: 432_2025_6224_MOESM3_ESM.xlsx-TableS5-Unnamed_8
Genes (13): HLA-DQA1, HLA-DQB1, HLA-DRB5, HLA-DPB1, TAP2, BCL2L15, LSM2, HLA-DQA2, HLA-DRB1, PSMB9, HLA-DMA, BRD2, NOTCH4
